Paper: PMC10953186
Source: Rummagene, which extracts columns of genes from supplementary tables. Genes are given as human symbols even where the study used another organism, and not in the table's order.

Column: 12885_2024_12039_MOESM9_ESM.xlsx-Sheet1-Supplementary_Table_S7_Genes_interacting_with_NUP155_in_the_PPI_network
Genes (21): BRCA1, DDX20, GCK, GCKR, GEMIN7, GLE1, KPNB1, LYAR, NUP133, NUP155, NUP205, NUP35, NUP88, OTUD7B, PHAX, PINK1, REG1B, SLBP, SNUPN, SNX5, TACC2
